Paper: PMC9684947
Source: Rummagene, which extracts columns of genes from supplementary tables. Genes are given as human symbols even where the study used another organism, and not in the table's order.

Column: 12010_2022_4242_MOESM2_ESM.xlsx-135_Gene-Gene_hits_from_TCMSP; 12010_2022_4242_MOESM3_ESM.xlsx-135_Gene-Gene_hits_from_TCMSP
Caption: about these disease target genes obtained from DisGeNET and GeneCards was given (Supplementary Tables **S3**)  Supplementary file2 (XLSX 212 kb)
Genes (77): PIM1, CHRNA2, KCNMA1, LYZ, ICAM1, CHEK1, RXRA, F10, LTA4H, MAOA, IL2, NPTXR, SLC6A2, GSK3B, CHRM1, PLAU, PKIA, FOS, NCOA1, ADRA1B, IL1A, NOS3, NR3C2, ADRA2A, PDE3A, JUN, GABRA5, NCOA6, IL6, CASP3, MAPK14, DRD1, ACHE, CHRM3, TNF, DPEP1, CCNA2, DRD2, GABRA1, ABCB5, PRKACA, MMP13, CCL2, AHSA1, MMP8, ADRB2, REN, CTRB1, GABRA3, ADRB1, AKR1B1, GABRA2, ADRA1A, SCN5A, ESR1, CHRM5, F2R, PRSS1, CDK2, TLR4, MAOB, SLC6A3, CHRM4, PTGS2, GABRA6, CHRM2, IRF3, F3, CDKN1A, BAX, CREB1, IL1B, ADH1C, AR, CHUK, CA1, NFKBIA

Column: 12010_2022_4242_MOESM2_ESM.xlsx-135_Gene-Unnamed_2
Caption: about these disease target genes obtained from DisGeNET and GeneCards was given (Supplementary Tables **S3**)  Supplementary file2 (XLSX 212 kb)
Genes (1008): NRG4, TRPM2, MYRF, ITGA2, AGRP, NCF1, AMD1, COL18A1, PTGER4, IL13, ATM, EXTL2, RASL12, PPARGC1A, THEM4, ACAT2, FNDC5, MBOAT7, OCRL, CYP27B1, SMAD7, PTK2, TPM3, CDK20, CD40LG, CPS1, CDA, IL9, PERCC1, SLC39A14, WWTR1, ELN, CCR2, CD40, PRKN, DNER, NFATC1, NAT8, RNLS, PTGS2, EHMT1, FGFR4, CMKLR1, CSF3, ST8SIA4, SLC52A1, BNIP3, CD55, CYBB, DLGAP2, HSD11B2, ILF3, ICAM1, CERS4, ENG, ESS2, TFF3, MT2A, FETUB, HIF1A, ATF4, CYP2D6, BRAP, RETN, GSTK1, PLA2R1, CD14, FLVCR1, TCF21, SARS2, ABCC6, CX3CR1, FOXP3, COL9A3, RPS6KA1, SAMD12, STS, AHR, IL6R, DDI2, MLKL, CDKN2A, POLI, IL4R, C9, TP53, HPGDS, LRPPRC, SLC3A1, EIF2AK4, CCL2, GABPA, CCR5, PRKCA, THEMIS, CGA, HNF1A, CITED2, ZNF746, MYO7B, GRIP1, AHRR, CXCL12, GADL1, STOX1, MCIDAS, NPR3, RAPH1, S100A8, JUN, SCGB1A1, PTPA, SOD2, COL4A3, PCYT1A, CCN2, TNFRSF12A, LPL, PDK1, HSPD1, CRP, FABP4, MKS1, ZNF77, NBEAL2, AMBRA1, BGLAP, ACADS, RBFOX2, VCAN, CTF1, PLAU, ITGB2, PGF, PINK1, ALDOB, GDE1, PTGES, CFH, HSPA4, CLCN5, CRK, CFD, TNFSF12, TFPI2, LDLR, APRT, ALOX5AP, CYP1A1, CLDN7, FOS, ANGPTL2, WRN, STARD7, TPH1, GDF15, LRP2, DECR1, CXCR3, EGLN1, MOK, PTHLH, ARID4B, RMDN3, CSF2, ATL1, UCP2, B3GAT1, FABP2, PIK3CD, RBP4, SOAT2, STEAP4, KCNJ11, HSPA5, MEFV, SH2B1, C1QTNF1, ROS1, BMP4, MMP3, SMUG1, CYP2C19, TNFRSF6B, GPT, NOX4, INSR, GSTP1, MMP19, MITF, EGFR, WNT4, HFE, PRKAG2, SDCCAG8, GH1, PLD2, MFAP1, RAC2, CALR, VTA1, ABCB1, PRL, TNFSF14, NPHS1, NOD2, FBN1, MARCHF6, SELENBP1, MRGPRF, ACTB, INO80, DACH1, ERBB4, PKHD1, POU2F2, RELA, HDAC3, KNG1, SCN8A, SERPINE1, RIPK3, IFT122, CENPC, PLXDC2, KRT18, SCN7A, COL4A1, PTGS1, XDH, GPX3, CLDN19, ARSA, MT-CO2, DRD2, VPS33B, SLC6A8, TNFSF9, ATXN2, GHR, SYBU, DRD1, RUNX2, SGSM3, KL, GALNT3, CYP3A5, CERS2, TMEM126B, SETD7, PIP5K1B, TFF1, GLP1R, EPCAM, PCSK9, ENHO, HDAC6, MMRN1, LXN, KLF15, TNXB, BECN1, PIN1, ROCK2, FOXO1, CFHR5, JAK2, SAA1, MMP1, SERPINC1, CCL4, ILK, CMA1, LY96, ARTN, DMP1, FGF2, HNF1B, CABIN1, GSTM1, KCNMB1, ALOX5, THBS1, LEFTY1, BRCA1, BMS1, MPI, POU2F1, PIK3CB, BTK, TLR3, APLN, IL1RN, GPX1, EPO, EXOSC3, ACE, BTBD8, SHBG, PARP1, AMELX, GOLGA6A, NOS1, CREBRF, CD59, HLA-G, IL17A, APOA5, COMT, TNFRSF11B, MYH2, ATP12A, CDK12, FADS1, EYA1, MTOR, VASN, CD274, HGF, B2M, FABP1, NFE2L2, SETD2, SLC9A3, MT1B, COMMD3-BMI1, CTNND1, DNAH17, TM6SF2, LECT2, AMH, PRODH, TRPC5, GSTT1, RCBTB1, HSPA14, VPS51, RAC1, TRPC6, PLAT, ERFE, CREB1, NKX6-2, TRPC3, POMC, MPO, BCR, ATG2A, GJA1, CNR1, NPS, POU1F1, RHBDF2, MYO1E, IL20, WNT10B, GNB3, UCMA, PRNP, IRAK1, ATP6AP2, PSEN1, CLEC16A, DDOST, DLG4, KLF4, MAPK3, IL17B, MTHFR, AGT, MYH14, PDK4, KCNIP2, F10, AOC3, SLC17A5, TAGLN, ADM2, PPARA, LGALS3, DCXR, IL6ST, LITAF, MARCHF1, RNF19A, PTK2B, CCN1, AKR1B1, IL6, MBTPS1, RENBP, HLA-DRB1, VWF, CCR6, PKD2L1, ACSBG1, GGCX, ATG5, VKORC1, FABP3, PENK, GLRX, CASR, CORIN, KLK4, ITGAM, CASP1, TMEM67, BCAR1, SMAD2, TGFBR2, RARA, PDE4D, SDC1, ZGLP1, PTX3, PKD1, NTAN1, NPPB, CBS, TLR9, PCOLCE, RMDN1, MSX2, COL4A5, TXNIP, IL2, SOD1, IRS2, CXCR4, SLC20A1, TNFSF12-TNFSF13, TNFRSF10D, GFPT2, RASAL1, MANBA, RMDN2, ADAMTS13, PTH, BMI1, SLC2A1, SOX9, ORAI1, SLCO4C1, AIM2, S100A4, MME, APEX1, LRPAP1, GSR, XCR1, CCL14, SMPD3, CKM, VNN1, UBE2Q2, KDR, RIGI, AQP5, SESN2, PNPLA3, SIRT1, HSPB1, AOC1, ACE2, APOE, CDC42, F11R, PKD2, PIK3C3, CNDP1, TSC2, CCR7, NBN, APOA1, LYST, LHCGR, DKK1, MUC7, P2RY1, KLK15, DYM, TCN1, TKT, COX5A, CETP, CHI3L1, GCKR, ADD1, STIM1, SPHK1, DDR1, GRAP2, GNE, SHROOM3, KLKB1, WDR72, LZTR1, NFKB1, ANGPT1, HMGB1, SPP1, ALB, ARHGDIA, SLC13A3, CYBA, NGF, FAR2, IFNA13, IFNA1, SLC22A1, CFAP97, ALMS1, PRDX3, NPHS2, AKT2, PIK3CG, ADRB2, AGER, EDA, HLA-DQA1, VEGFA, NAGLU, GRP, CAP1, TIMP1, TFRC, CCN4, STAT1, MAPK1, TNFRSF1A, COQ8B, CLU, CCN3, NT5E, ERAL1, EDN1, CYP2C9, AVP, RTN1, PGLYRP1, BCAS3, PLAAT4, ACSS2, C1QTNF3, TNF, TRPV5, SOSTDC1, VHL, ARCN1, ELMO1, TMEM258, HSPB3, PTPRN2, DKK3, IL18, ASPG, CLDN16, LPA, CD80, SERPINA3, TGFA, OCLN, CCNT1, LRSAM1, IL34, MOB3C, CYBRD1, RPL41, IL10, C3, CUBN, TEAD1, GLA, MUC17, APLNR, MMP20, S100A12, ESR1, REG1A, F2, MXRA5, MLC1, DOK6, EPAS1, S100A10, CYP24A1, G6PC1, FBL, SERPINA5, CTSL, IGF1, SLC22A2, ACR, PGRMC1, HAVCR1, ENO1, CD34, IL24, C4A, KYNU, RARRES2, ATF3, FGF8, TFDP2, CALCR, ALPK1, LCAT, GNAS, ELANE, TNFSF11, PPARG, SLC22A16, FSD1, PYCARD, DLL4, TFEB, CYP2C8, WDR37, S100B, GAS6, SERPINF1, NAMPT, FCGR3A, GUCA2A, ADGRL3, APOA4, ATP2A3, TRPV4, FSD1L, GUCA2B, WNK1, LCN2, AIMP2, JAG1, OGN, PON1, THRA, CD19, ATN1, COL9A2, OGA, AQP2, DSPP, REN, SLC34A1, TFPI, DHCR24, DDIT3, CYP11B2, CXCL16, TG, ACCS, CYP1A2, POLDIP2, CD28, CTSS, SRY, AGXT2, SDS, UBE2Z, SIRPA, CCL5, KLK1, MTR, ADIPOQ, ABCG2, NLRP3, TINAG, MDK, CRYZ, BSG, S100A9, AGTR1, NHS, POSTN, EFEMP1, XPR1, PRKAB1, PRKAA1, SPG7, IFT172, TRIM63, BEST1, IGF2R, FAM78B, DRD4, HSPB2, STUB1, NRK, VDR, TNNI3, XYLT2, GCG, UCP3, GC, P2RY12, SLC47A1, ADORA2B, APOM, CYP2B6, AZIN2, ACSM3, TNC, SMN1, MEGF8, VASH1, ABO, MEST, HSF1, VEGFC, SFRP5, CTNNB1, CDKN1B, SLC22A6, HSPA1A, ADAM17, SLC11A2, RBM39, CST3, FADS2, OR10A4, PAPPA, IRF4, ACACA, FGFR1, CYP19A1, NOTCH1, PECAM1, STAT5A, F2RL1, SLCO2B1, CLCNKB, SOX18, GLIS2, SLC7A9, FGF19, C1QL1, CAT, FGF23, ADA, CP, NOS2, IL19, SOD3, DDAH1, SEC61A1, SOST, AKAP12, BCL2, AQP11, TMEM229B, FGF21, SPON1, S100A6, EDNRA, NUP160, ANXA5, TJP1, SELP, CHGA, GZMB, FAS, GSDMD, IFI35, GATM, TALDO1, MEN1, HSPA1B, LAMC1, TGFB1, TRIM72, CAV1, DNAJC16, AKT1, CXCR5, UMODL1, NPPC, TIMP2, FLT3, COL4A4, KEAP1, PLA2G15, WFDC2, SSRP1, PAX2, PDXDC1, HMOX1, SCAP, MTHFS, PDZK1, BCL3, HSPG2, ESAM, TYRO3, ACVR2A, MUC16, APOL1, ACLY, DBP, TBPL1, NOTCH3, BDNF, BDKRB2, STAT5B, SOCS3, MYOCD, CXCL8, FMO3, STAT3, SHMT1, ANGPT2, ANG, BTN2A1, WNT1, UCP1, PER1, GOT2, TCF7L2, LPAR1, GLI2, CCNT2, HSP90B1, ATP4A, FBXO32, TRPM7, LRG1, NTN1, ABCA1, NT5C1A, MAS1, ROBO3, MGP, SARNP, IL4, UMOD, SMS, OTOGL, F3, CSE1L, NBAS, HAMP, GCK, COL6A5, THBD, ACHE, GATA3, CD36, PXDN, SLC13A5, FLOT2, FGF13, TMSB4X, ACKR2, CADM1, BMP7, NPY, SLCO6A1, APOB, UTS2, AMACR, IL1B, PIK3CA, IFNG, CSF1R, KIRREL2, EPX, DPP4, PFN1, NR3C2, S100A1, AGXT, CMAS, IL33, SLC2A9, CYP3A4, MSTN, SELE, ACP5, COL11A2, MAPK14, CD248, GLB1, DAB2, PDE5A, CEACAM5, PHB1, RGS14, SMN2, AHSA1, TMEM60, HJV, CRH, FCGR3B, DDT, MUC1, TFF2, COL3A1, TICAM2, LTA, BMP1, PDC, PPP1R2C, CHDH, NR1I2, EPOR, PTRH1, AFG2B, ERVW-1, PTH1R, SFTPA1, FLT1, CD200, CENPV, MMP2, MARCHF5, ESRRG, VCAM1, PLG, FAN1, F8, ANXA1, TOMM40, SLC4A1, NTRK1, IL1A, ADI1, MCAM, ADAM10, CDC73, CASP3, APP, CPOX, CFAP298, SGK1, TWIST1, MTRR, BMP2, TFE3, IRAK3, MTTP, FOXO3, KCNJ1, SLC6A13, WT1, FTO, COL9A1, NOS3, AVPR2, COX8A, PLCB2, CDK9, PLIN1, FN1, MYH9, AHSG, P4HTM, FGF1, PTGDS, FSTL3, ANPEP, GSTM2, TRIB3, SLC20A2, HSP90AA1, CORO7, CCHCR1, MMP9, SLC33A1, ABL1, SYNE2, HIPK2, KRAS, FBXL20, LAMA3, CRY1, RAPGEF5, PRKAA2, SLC16A9, EZH2, ELOVL2, TLR4, SLC5A2, INSRR, PLD1, SPHK2, USP9X, UBIAD1, HLA-B, HP, COMP, SMAD3, CD68, CUX1, EGR1, MAGI2, ACADL, INF2, PEBP1, SLC2A4, LTB, ZMPSTE24, EPHX2, SOCS1, ZNF618, LEP, ACTN4, SCT

Column: 12010_2022_4242_MOESM2_ESM.xlsx-135_Gene-Common_gene_hits_from_3_databases
Caption: about these disease target genes obtained from DisGeNET and GeneCards was given (Supplementary Tables **S3**)  Supplementary file2 (XLSX 212 kb)
Genes (27): MAPK14, IL6, CCL2, IL1A, ESR1, AKR1B1, F3, DRD1, TLR4, TNF, NR3C2, PTGS2, F10, REN, FOS, CREB1, DRD2, CASP3, ADRB2, IL1B, NOS3, IL2, JUN, AHSA1, ICAM1, PLAU, ACHE

Column: 12010_2022_Article_4242.nxml--Gene_symbol
Caption: The common and corresponding targets for 27 CKD- and **3**  The interaction information of Chandanasava compounds with 42 target proteins of chronic kidney and cardiovascular diseasesACHEADH1CADRA1AADRA2AADRB1ADRB2AHSA1AKR1B1ARCASP3CCL2CREB1DPEP1DRD1DRD2ESR1F10F3FOSICAM1IL1AIL1BIL2IL6JUNKCNMA1LTA4HMAOAMAPK14MMP13MMP8NFKBIANOS3NR3C2PDE3APLAUPTGS2RENSCN5ASLC6A2TLR4TNF
Genes (42): ACHE, IL1B, ADRA1A, AHSA1, NOS3, F3, MAOA, SLC6A2, MMP8, NFKBIA, ADRA2A, LTA4H, PLAU, DRD2, IL2, CREB1, ADRB2, F10, IL6, PTGS2, MMP13, MAPK14, AKR1B1, ESR1, DRD1, ADH1C, IL1A, CASP3, KCNMA1, SCN5A, ICAM1, ADRB1, FOS, NR3C2, CCL2, REN, AR, JUN, DPEP1, TLR4, TNF, PDE3A

Column: 12010_2022_4242_MOESM3_ESM.xlsx-135_Gene-Unnamed_2
Caption: disease target genes obtained from DisGeNET and GeneCards was given (Supplementary Tables S3 and **S4**)  Supplementary file3 (XLSX 220 kb)
Genes (1602): PPARG, TIMP1, ZFPM2, CTNNB1, RGS5, AKR1A1, MT1B, TM7SF2, CABCOCO1, RORA, SPTBN4, SERPINB2, CRYGD, MAD1L1, TLR8, MEN1, NT5C2, PLCE1, APOA1, PER2, ADGRL1, MPI, GJA1, PDILT, AIM2, EPCAM, ALPP, CD34, FBRS, MT-ND5, NTN1, SULT1A1, NOS1, APOM, MXD3, APEX1, CNDP1, BDKRB2, IL5, HSD11B1, TMEM43, IGFALS, TNRC6C, KLF3, UBN1, PLAG1, PTGIR, SLC8A1, PRKCD, PDE3A, HBA1, ZNF831, TBPL1, LBP, CENPC, EBF1, ABCB6, BRCA2, CHDH, DYM, PXDN, PREP, MYOCD, KLF14, NCF1, PCSK9, C1QTNF4, TXNRD1, ALDH9A1, SOCS1, ARSI, KDM3A, SLC25A3, SLC22A24, SRM, IRF6, STN1, THBS4, HSPA1A, ANXA7, SLC35E3, RASGRF1, PDGFB, CYP3A4, NPS, LRP1, MAT2B, TNFSF12, WDR1, DENR, CERS2, RBM45, LPL, AKT2, HOXC4, ABCA2, MMP11, GHRL, ACLY, MTTP, EDNRA, GDF11, PRKD1, CXCL10, TBXAS1, DDT, DMBT1, CD6, PTGER3, FOXO4, GABPA, TGFBR1, PIK3CB, STIM1, DSE, RPS20, COA3, AXIN1, FSTL1, INSIG2, SLPI, THBS2, ALB, HOPX, LRPPRC, AHRR, COL9A2, IL23A, ADRA2B, RAPGEF5, STIP1, GAS6, SOD2, SOST, PPID, SLC2A1, MAPK7, SLC67A1, CHD7, IRS1, HDLBP, GPX1, TP53, EFNB2, CYP4F3, LRP6, UCMA, TAT, DMD, SORT1, RERE, HGS, SIRT7, PRDX3, MARCHF5, AQP4, CDK9, NUP155, WASF2, FZD4, KLF2, ACVRL1, CHRNA5, SLC44A2, TNFRSF1B, CRYZ, CHI3L1, PITX2, TXNL4B, FSD1, ARL15, ALG9, RAPGEF3, LYPD4, MAGI2, HRCT1, NIBAN2, IQGAP1, GCKR, TTC7B, TREM1, CD86, ASIC3, CREM, SLC6A8, CLCN6, SLC6A7, PLA2G10, PRKAB1, HCAR2, FGG, PDE4D, OGA, PRDX5, CYBA, FGF2, SLCO6A1, CTRL, CEACAM5, IL17A, FBN1, OXER1, TUBA3D, NFATC2, ADO, ABCC9, GAL3ST1, PHACTR1, ALDH2, ATF3, SCN2A, COL4A2, APP, DES, PLN, CGA, BGLAP, EDN2, IL6R, WNT5A, VCAM1, NAT10, C1QTNF6, SESN2, BPIFB4, CCL27, FLNA, TRPV2, LRP5, THBD, ALOX5AP, HTT, BCL2L1, CREG1, INPP5A, CAMP, HSPA5, IL1R1, MXI1, HMGA2, TYMP, CYBB, ARSD, UNC13D, SOAT1, GPR35, LNPEP, MRC1, ATG16L1, F11, PTGER2, PLK1, MYH7, APBB3, FOXO3, PGF, ALPL, AKAP1, HSF4, PTGIS, MMP9, TYMS, CXCR3, FCGR3A, S100A8, GPR151, ADRB1, NPY, PIK3CD, GOLGA6A, HSD17B12, ZNF268, MBP, TXN2, RNF214, GCG, PROKR2, ATP2B1, GLUL, PTCRA, PLB1, CYP3A5, MGAM, ARL2BP, KCNQ1, CAPN5, DDAH2, JPH3, ACSS2, TRAF3IP2, GJA4, DCDC2, SLC17A4, TBATA, TARDBP, HSPD1, HSPA1B, NOX1, ZNF318, ANGPTL1, ACHE, SLC35A1, SLC1A5, KEAP1, NAAA, GNPDA2, LTB4R, BIRC3, ABL1, HSPB2, BCHE, TRDMT1, SELENBP1, DAB2IP, NT5E, ALOX5, BEST1, ST13, FOLH1, PAEP, RNF43, COMT, SERP1, TFR2, MMP1, ALDH1A2, PGPEP1, MED23, MECOM, SCLY, DNMT1, CYP27A1, ADAMTS13, PNPLA3, FN1, ZFAND2A, ARG2, IL4, COPS8, IL17D, CDK8, INSRR, SLC6A2, IGF2BP2, VNN1, IL11, MACROD1, GIP, AHSA1, LCAT, GALR1, IDH2, MRAS, SIRT2, CD14, SLC2A2, IL6, PLG, FNDC5, MBTPS1, SPTBN5, NDUFAF6, ADIPOQ, PAX2, CLCN3, SSTR4, WNT16, NEDD4L, APCS, APOA2, CTF1, STAT2, GPR75, GPER1, CCL20, ABCB1, LIPC, ZBTB7C, LMNA, SERPINA5, BTLA, PSAT1, UHRF1, OMA1, SCO2, FDFT1, ABO, GJA5, TES, HDAC3, EHMT1, MPZ, F12, PNPLA2, FCGR2A, PPBP, SMARCA4, MMP2, BCAS3, PAGR1, ROBO1, SLC9B1, CEBPA, POTEF, EPO, DPP4, GGTLC3, JUN, SELPLG, FADS2, FFAR2, SFTPD, GRK5, MIA3, NR4A2, APOL6, ADIPOR2, ZGPAT, GRK3, TET2, CXCL16, NPY1R, IL4R, EEF1A1, NTS, UTS2, TNFRSF17, AGER, S100A9, MASP1, ADM2, FLT1, IFI30, HDAC2, ENPEP, CDKN2B, NF1, AOC2, TFPI, SAT1, STK11, COL9A1, SFTPA1, RELN, ADRB2, PLAT, PPIA, NPR1, ADCY9, ARID4B, ABHD5, GRK2, IL33R, NFKB1, MLXIPL, MSR1, EFCAB13, SLC22A3, PLA2G15, PLAUR, PRKAR2A, SERPINF1, TRPM4, ADRA1A, PDCD6IP, SEPTIN4, ROCK1, IL10, CELSR2, PON2, MC3R, SERPINA3, CUBN, SYT1, TAS2R50, BECN1, PLAU, F9, MAPK8, USE1, MMP7, MIF, SMPD1, PPP6R2, KCNJ5, KLKB1, FABP4, KPNA4, FBLN1, APOH, IL18, CDH13, GPRC6A, FOS, SOCS2, FBXO8, LOXL1, EBF2, UCP2, PEPD, PDXP, AMBP, KANK2, MPO, CTSK, HIPK2, CHD8, SIRT3, PTPRU, RBP4, ERGIC1, NHERF2, CCL21, GPIHBP1, HSF1, AIP, KIF6, NHS, CD180, FLNC, CACNB2, GPR42, UTS2R, B2M, SIRT6, PARP1, CCHCR1, LTA4H, CORIN, SLC6A4, DCUN1D5, TRIB1, HSD11B2, RNF19A, ADH1C, CCL5, PIP, GLP1R, PRKCE, NR1H4, PPARGC1A, MMP8, CACUL1, NME1, RAPGEF4, ADD1, HSPA4, GIT2, ETV3, GNB3, MEFV, ANG, KMT2A, CCL23, PODXL, TACR1, THAP9, MTR, DSPP, NOTCH4, JUND, GTF2I, TH, COMMD7, RPS6, UGT1A1, PRMT6, MAP4, FAT1, GDF2, ANXA5, FUT2, POMC, STAT4, CRIM1, SETD2, TNC, RARA, SAA1, FUNDC1, AS3MT, TIMP4, WRN, NBN, NR0B2, CASZ1, LGALS1, XPR1, H6PD, PDE10A, CTSD, TSC22D3, SELE, SLC27A1, APOLD1, MUC16, IL18R1, FGFR4, HIBADH, DDX23, CEBPD, ZC3H12A, G6PD, NOS3, PLIN1, C3, PDGFD, PADI4, IRX4, PLCB1, PPIG, TRPM7, MYO9B, TAC1, RHOD, CRMP1, KDR, AIMP2, AGBL2, PON3, PCLAF, PTPN1, ITGB4, TNFRSF11B, PDGFC, HTR2A, SH2B3, MLC1, NNMT, UPF3A, CCND2, MSTN, G3BP1, DECR1, REN, MTOR, HLA-DQA1, PRDM16, CACNA1D, AGTR2, FABP3, CCND1, THPO, HPD, TCF7L2, GAP43, CD5L, ALOX15, TNFSF11, CCR5, AMD1, HOXD13, OLR1, CYP1A1, BRD4, ADRA2A, BCL3, DHCR7, ARHGEF1, KCNJ11, CIB1, LPIN1, SRA1, PON1, BEAN1, TIMELESS, PLA2G2A, GMFG, ANKRD1, ETV2, RIPK2, LGALS3BP, WDHD1, CST3, TFRC, ANGPTL4, CAMTA1, KCNN4, HNF1A, KLF5, MAPK9, CXCR6, ARID5B, TAS2R38, JUNB, ALOX12, PHLPP1, F3, ATRNL1, MFAP1, GALNT4, AKT1, MMP14, LGALS3, TRA, COL5A2, BGN, SPRED2, ANGPTL3, CAV1, CPOX, AR, CAV3, SFRP5, MMP12, AAAS, SENP1, UCN2, CDKAL1, HS1BP3, NANOS3, DLEU7, MMRN1, LIPG, NOTCH1, CTSS, MT1A, ADA, TNNT2, TRAF6, RFC1, DAPK3, OGG1, SPP1, ADK, MEPE, NMT1, EPRS1, MAP3K3, EIF2AK2, SPZ1, SMO, SSB, GOT2, GADD45G, VDAC1, PSMA6, SLC29A1, ACD, PLA2G4A, ACE2, ANGPT1, RIPOR2, ABCA1, PIK3CA, CNOT1, NFE2L2, INSR, USF1, NPPA, SLC12A3, FST, NQO1, EGR1, PF4, TXN, TGFB1, SOS2, MMP3, GLYAT, NOX5, SPON2, GPBAR1, VWF, AHSG, HLA-DRB1, GATA4, APOA4, SLC7A1, ZDHHC18, CALCA, KL, FBLN5, CYP1A2, RUNX1, ANGPT2, PPP1R12C, RUVBL1, ACAT1, DHX40, LOC102724197, DCN, BLTP1, GPX3, TRPV1, UGT1A6, NAV1, DPEP1, AAGAB, VSX1, PROKR1, NOX4, HPR, CETP, MSRA, ATF7IP, CXCL2, BRD2, TAL1, NCALD, SLIT2, DNM1L, CSTB, FABP2, SCAF1, TYRP1, ADAMTS1, CD74, GRAP2, THBS1, KCNE1, LEPR, TCHP, NOS1AP, BRD7, KDM5D, PLA2G1B, TANGO2, AVP, MAS1, GORASP1, PPIF, AGO2, TERF1, GPRC5D, TPCN1, CALCR, VPS51, APLNR, JPH2, NRG1, COX5A, F2RL3, CSN2, IGFBP3, IGF2, KLK3, EGFR, IFNG, FLNB, RNASE1, GCLC, KCTD1, SCARB1, ADM, SHBG, ADH1B, PTPA, BRAP, HHIPL1, FHL1, SLC5A1, PC, APLN, PRKG1, PRDM6, AOC3, VHL, FSTL3, ARMS2, UCN, RYR2, ANO5, CD320, DUSP1, SLC12A2, C1QTNF9, ABCG5, HGFAC, MTCH2, FREM1, MAP3K5, GH1, HMGCR, STAT3, MEIS1, F5, ANK2, MYBPC3, APRT, PAQR5, GIPR, DRD4, KCNMA1, FGA, AHR, CD38, LIPE, SOD1, GC, SLC27A6, NR3C1, PRL, RHOA, NKX2-5, KRT7, MOK, LTC4S, CLDND1, OXA1L, RYR3, NAMPT, POLDIP2, CALR, GNE, COX8A, ALKBH1, HRH1, HPGDS, FABP1, ACSM3, DEGS1, C1QTNF3, USP34, SLC9A1, CD44, CCDC148, MAPKAP1, LRIG1, DOCK7, TIMD4, WDR5, COL9A3, ACYP2, ABHD17C, ATM, PKHD1, PIK3CG, WNK1, NPNT, RLN2, RPS6KB1, IL1RN, CRY1, CBS, ENAH, CHST3, NR1I2, SORL1, GPRC5C, MB, MST1, POSTN, EPHX1, PAPPA, CRP, EDN1, FHL2, F2, CYP11B2, GGH, TERF2, FSD1L, CYP2C18, TLR4, APOA5, SULT1E1, GPR55, ANXA1, ACKR3, TBX20, GSTT1, PROC, SLC25A20, SORCS3, GCA, PROCR, ARSA, LPAR2, SPX, GPT, SFTPA2, TIPE2, CHM, COL5A1, SCN5A, FAM3B, SNAP25, AMPD1, GGT1, ATP12A, SZT2, ZGLP1, PLPP3, LOX, SAMM50, ACTB, GP5, CYP1B1, MUC1, PPARGC1B, VASP, IGFBP1, RNASE3, IL33, TFEB, UNC5C, RUNX3, TNFSF12-TNFSF13, GUCY1A1, TNFSF4, HSPA2, FMO3, DNAJB9, CYP11B1, KLF6, SF3B2, SLC33A1, UBIAD1, ATF6, SLC23A2, LIN54, COL18A1, BBS4, NR0B1, NOTCH3, CAD, CCL7, SYNPO2, AGT, INS, UBASH3B, CD47, MAT1A, HEATR6, CMIP, EPOR, CDC42, IL27, CHGA, CCL22, PPM1K, GSN, BID, OSMR, HAVCR1, OPRK1, CYP19A1, SPHK1, LOC107987479, ARHGAP42, SMYD2, NR3C2, IL1RAPL1, ADRB3, ALDH7A1, BTBD8, LRPAP1, FTO, MAPK3, RGS2, MT-CO2, APOC1, SLC19A1, POU2F3, PTX3, KDM2B, APOB, ARHGEF5, CLU, S1PR2, LIMA1, ANGPT4, NRM, F8, PRKAR1A, GAD1, REG1A, IGFBP4, GSTM1, RARRES2, C1QTNF12, ANGPTL8, ABCG8, CNR2, HLA-B, SHMT1, AMH, REM1, FGF21, SOX6, FOXP3, HCRTR2, MAP4K4, PREX1, CAT, CRISP2, SLC2A9, LTA, ROCK2, SOAT2, TICAM2, OGT, CEACAM1, GDF15, DNER, ATP4A, VEGFA, PPP1R2C, HNF4A, SCD, DBH, C1QL1, AGRP, TNNI3, F2RL1, BMAL1, CDCA5, TRAF1, ELMO1, PLTP, TOR2A, BHMT, GSTK1, CFDP1, TAGLN, NRG4, TSPO, DKK1, TNFRSF25, MAOA, CERT1, FOSL1, CES1, COMP, BACE1, MYDGF, MT-CYB, CSF3, NPR3, LCN2, P2RY12, BSND, SLC2A6, MT-CO1, NAA38, CRH, TNFRSF11A, CCL2, SORBS1, SWAP70, KALRN, SERPING1, TP63, LEP, LPAR1, CSN3, VAMP8, OR10A4, LSP1, ODAD2, TIAM1, NPR2, TBC1D19, TMEM54, MSC, HHIP, MYLK, MED15, DBP, VEGFD, NKAIN4, SERPINA1, GOSR2, PTH, MBL2, SIRT1, PRKCA, TGFBR2, FOXM1, NGF, ABCC6, ANGPTL2, KCTD15, ESS2, HSPA14, AP1G2, CA2, RAPSN, SHC1, P2RX7, LCORL, CISH, CXCL12, GRN, ELN, HP, CCN2, ARG1, LGALS2, PALM2AKAP2, REXO1, FER, TNFRSF12A, SOS1, TNFRSF1A, IL1B, ARCN1, ARL6IP1, PSEN1, ALCAM, MRGPRX1, ACKR1, NOD1, SFRP1, CYP2C9, HFE, PPIH, SELP, CSF1, THADA, FOXC2, HSPB1, COG2, NPPC, ZPR1, PCBP1, OPA1, TNNI3K, EDNRB, ABI2, LPAR3, CAPN10, ROS1, VDR, NISCH, CYP4F2, ADAM8, NLRP3, WNT2B, HIF1A, EPHA1, TNFRSF9, SMUG1, MRGPRX4, BMPR1A, FAAH, JAK3, VCAN, CFH, GCH1, INPP5K, CD28, WIF1, FLAD1, NFKBIA, ZC3HC1, AGTR1, NPC1, TLR1, SPHK2, HPSE, CDKN2A, PRM3, BANK1, PNKD, SMS, IMPACT, DLG2, MUSK, RNF10, TMBIM1, CYP7A1, SI, SEPTIN9, ENPP3, CXCR4, PRKAA1, CCDC170, VKORC1, SCN8A, PTGS2, IL37, ESR1, GPC6, ATP6AP2, SELENOS, OSBPL11, HAMP, TRPC1, HLA-C, AGAP1, ADAMTS5, OGN, CLCN7, IL1A, CCL3, TXNIP, AQP7, PROS1, PINK1, F7, ICAM1, TPSD1, CD69, SEMA6A, ENHO, MCF2L, KLK11, CYP2C19, MTHFR, SLC22A12, HCRT, SPRY2, MYEOV, ATP5PF, ZNF385B, MGLL, SPRY1, ECE1, CYP2B6, KLF15, DPYSL2, LIPA, PHF13, TNF, MAPK1, ERG, IL18RAP, CALML6, DDAH1, PPARA, FES, AKR1B1, LPA, ACTRT1, MTRR, PEAR1, FGF23, A2M, BDNF, CADPS2, TIRAP, TERT, CXCL5, UMOD, NOS2, SLC2A4, BCR, DAPK2, HSD17B13, RPS6KA1, DNMT3A, DYSF, S100B, MDM2, FDXR, ARTN, ESR2, RCBTB1, ASRGL1, APOL1, IDE, HMOX1, HMGB1, BMP2, LHFPL2, GRIA1, NES, TMEM11, DCLK1, WASF1, HIVEP2, FOXO1, PTPN11, BRS3, CTSL, NOD2, FADS1, HTR2C, HOXB5, PDZK1, PTGDS, TLR2, STOX1, DACH1, YWHAZ, IRS2, CD36, JAK2, BICC1, CD19, EFS, ACAN, VTN, PDLIM3, BAG3, CXCL8, ADIPOR1, CYGB, CCRL2, CEBPB, SLC10A1, FBN2, CPAP, SERPINH1, PRKAA2, CNR1, C1GALT1, ACACA, ZCCHC7, TUBB1, ACCS, EPHX2, ESM1, CD40LG, ZBTB12, CRTC1, XDH, CORT, IL15, CPB2, CRK, KCNIP3, MGP, SLC5A2, TNFRSF10B, TRIB3, FGB, BAHCC1, NPPB, BMS1, TRPV4, FCGR3B, SCN10A, CASR, UCP1, PRSS55, CDC25C, CX3CR1, ACP1, IGFBP2, NADSYN1, KNG1, C22orf31, HBEGF, HTRA1, RYR1, CASP1, UTRN, GDF10, PMP22, ELANE, ECHDC3, IL32, CYP2J2, CLOCK, PDE5A, RMC1, PAQR7, F13A1, ITGB3, MFN2, TXNRD3, TSPAN15, PPARD, APOE, CCN6, RETN, SLC22A2, HSPB3, ARFGEF3, CYP2D6, AQP1, ATL1, CILP2, ABCC8, MEF2A, S100A12, RAC1, PLA2G7, COL4A1, HLA-DMA, OSM, RGL3, ADAM17, NPEPPS, GCK, HGF, PKD2L1, ERCC3, SVEP1, PLA2G6, FBL, CD163, FGD5, ADTRP, SOD3, MME, NSD2, YES1, FLT3LG, SPIRE1, TTR, AGXT2, IRF5, BCL11B, ITGB2, JCAD, BCL2A1, MAPT, BSG, KCNH2, MYOD1, ABCF3, ABCG1, RENBP, PRKAG2, MAPK14, MMP13, ATXN2, PPP6R3, FANCD2, CAPN1, PLEKHG1, ENPP1, SAA2, TRIM21, GML, APOC3, PAH, HOXB3, CFB, C4B, TNFSF10, PDCD4, OR10AD1, IFT38, CHGB, CDSN, S100A1, CPEB2, GP6, CARD8, CETN1, MFAP4, SAG, MET, POLA1, PTAFR, SELENOP, PECAM1, CTH, VCL, RPE, ANPEP, PIN1, LGR6, HABP2, CISD1, LSR, MYLIP, SLC20A2, SERPINE1, IGF1, CCR2, ENG, UBE2Z, PDE4A, PACSIN2, LRP8, PRG4, ITPA, ADAM10, ACOX2, GPR15, TM6SF2, LDLR, HSF2BP, PLXNA3, PCSK7, OPRL1, TNFAIP6, NAALAD2, IL6ST, IL22, PTGS1, GJB6, TFPI2, CP, MRGPRX3, RELA, NUCB2, PTPN22, ATG7, STK25, ADAM11, MAPK10, HNRNPA1, ACE, PCYOX1, MBOAT7, BRCA1, BBS1, APOC2, FRMD3, CR1, SLC17A5, FOSB, PMM2, SCT, CD40

Column: 12010_2022_4242_MOESM3_ESM.xlsx-135_Gene-Common_gene_hits_from_3_databases
Caption: disease target genes obtained from DisGeNET and GeneCards was given (Supplementary Tables S3 and **S4**)  Supplementary file3 (XLSX 220 kb)
Genes (35): ACHE, PTGS2, ADRA2A, MAOA, JUN, PDE3A, ADRB1, ADRB2, SCN5A, ADH1C, AKR1B1, MAPK14, ADRA1A, NOS3, TLR4, KCNMA1, MMP13, PLAU, NFKBIA, SLC6A2, NR3C2, TNF, F3, IL6, FOS, AR, CCL2, IL1B, DPEP1, IL1A, MMP8, REN, ICAM1, LTA4H, ESR1
